Paper: PMC9538974 (part 3 of 7)
Gene lists read by software from the paper's tables and supplementary files (Rummagene). Names were converted to human gene symbols, whatever the organism studied; row order is not kept.

Column: JCB_202111137_TableS3.xlsx-AD16_EX527_Up_genes_GO_BP-Unnamed_128
Genes (18): AGL CEP250 CLCN6 DENND4C FLOT2 GFRA1 HIP1R IRAK1 KCNS3 MAGED2 MFHAS1 NAGA STOX1 SZT2 TRAK1 TRIB2 WDR1 WIPF2

Column: JCB_202111137_TableS3.xlsx-AD16_EX527_Up_genes_GO_BP-Unnamed_129
Genes (18): ATP1A1 CAPG CERK CLCN3 DACT1 EIF3A GOLGA4 IGF2R JUND MALT1 MECP2 MINAR1 MTCL1 PERP RAB11FIP5 SCG2 SMCR8 TTC17

Column: JCB_202111137_TableS3.xlsx-AD16_EX527_Up_genes_GO_BP-Unnamed_130
Genes (18): ANKRD27 ATP2A3 ATP2B1 BAIAP3 CDC14B GM2A GPCPD1 LRRK1 MYLK PCM1 PLS3 PTGER2 SHANK1 SIPA1 SNX9 SPON1 TAOK3 TRAK2

Column: JCB_202111137_TableS3.xlsx-AD16_EX527_Up_genes_GO_BP-Unnamed_131
Genes (18): AKT3 BIN1 C3 CNNM2 DCX DGKQ ESRRA FNIP1 GIT1 HCN2 PAFAH1B2 PNPLA6 RAB29 SPG11 TACC1 TPM4 TRAF7 ZBTB16

Column: JCB_202111137_TableS3.xlsx-AD16_EX527_Up_genes_GO_BP-Unnamed_132
Genes (18): ACACA AP3D1 ARHGAP35 BRINP1 EHBP1L1 GNG2 HK2 MAP1A MAPKAPK2 OSBPL1A SEL1L SH3PXD2B SLC11A2 SLC6A8 STK4 SUN2 TAB3 TRIB2

Column: JCB_202111137_TableS3.xlsx-AD16_EX527_Up_genes_GO_BP-Unnamed_133
Genes (18): AKR1C1 ANKRD27 AP3B1 ATP8B1 AUTS2 CARD9 EIF3A FBXO32 HK1 IFT172 LRP5 MAP3K6 MYO18A NEU1 OSBPL3 SLC35D2 SPECC1 TRAPPC9

Column: JCB_202111137_TableS3.xlsx-AD16_EX527_Up_genes_GO_BP-Unnamed_134
Genes (18): ATP6V1H CAP1 CBFA2T2 CDK5RAP2 DNAJC3 HDLBP HUWE1 INO80 KLF11 MAP3K5 NEK6 PCYOX1 SQSTM1 TBX3 TRAK1 TRAPPC9 TRIM32 ZMIZ1

Column: JCB_202111137_TableS3.xlsx-AD16_EX527_Up_genes_GO_BP-Unnamed_135
Genes (18): ABR ATP6V1B2 CLCN7 CLSTN2 DMPK DYRK3 FMNL3 GIT1 GOLGA4 HELZ2 HSPA8 LRP5 MFHAS1 PLEC SAMD14 THRA TNFAIP2 UBE4B

Column: JCB_202111137_TableS3.xlsx-AD16_EX527_Up_genes_GO_BP-Unnamed_136
Genes (18): ATP6V0E2 CAMKK2 EXOC4 EXPH5 FARP1 GM2A LIMD1 NAGLU NNAT NR0B1 PAG1 PPL RERE RGL1 SLC38A7 SMCR8 TRAK2 UNC119

Column: JCB_202111137_TableS3.xlsx-AD16_EX527_Up_genes_GO_BP-Unnamed_137
Genes (17): ANKRD27 ATP6V1C1 CACNB3 ETV5 FBXW5 LRRK1 M6PR MATN2 NPC1 PLBD2 PPIF SLC17A5 SPG11 THBS2 TNK2 UNC5B VPS18

Column: JCB_202111137_TableS3.xlsx-AD16_EX527_Up_genes_GO_BP-Unnamed_138
Genes (16): CAMKK2 CBFA2T2 CERS2 COPA CUL9 FNIP1 GNA12 KIF26B MTSS2 PREPL RAB29 RCAN2 SLC6A15 SMARCA4 SZT2 TBC1D5

Column: JCB_202111137_TableS3.xlsx-AD16_EX527_Up_genes_GO_BP-Unnamed_139
Genes (16): AGAP3 AKR1B1 ANKS1A ARAP1 ARL4D BRINP1 CD276 CDC25B CLCN5 DKK3 PPP1CC RAB11FIP3 SOD2 TRIB2 TUBGCP4 UBE4B

Column: JCB_202111137_TableS3.xlsx-AD16_EX527_Up_genes_GO_BP-Unnamed_140
Genes (16): ABCC4 ALDH1A1 CD59 CLCN4 CPT1A EIF3A GCN1 LPIN3 NANOS1 NEFM NINJ1 PLEKHG5 RIMS4 SIPA1L3 SLC11A2 TGFBRAP1

Column: JCB_202111137_TableS3.xlsx-AD16_EX527_Up_genes_GO_BP-Unnamed_141
Genes (16): ARHGEF10L ATP8B1 GAN GPRC5C KIF16B LPIN2 LRFN3 MBOAT7 NEK6 RAB11FIP5 RAB23 RALBP1 RANBP3L RIMS3 SLC6A6 VAT1

Column: JCB_202111137_TableS3.xlsx-AD16_EX527_Up_genes_GO_BP-Unnamed_142
Genes (15): APCDD1 ARHGEF11 BAIAP3 CANX DNAJC5 DTX3L DYRK3 KIF3C LTBP1 MACROH2A1 MAGI1 SLC43A2 STAT6 TRAK1 TRIM25

Column: JCB_202111137_TableS3.xlsx-AD16_EX527_Up_genes_GO_BP-Unnamed_143
Genes (15): ALOX15B ARHGAP26 ARVCF CADPS2 GOLGA4 IGF2R ORAI2 PLEKHM1 RBPMS SACK1G SNX9 SORT1 TBC1D8 TRIM8 TXNDC5

Column: JCB_202111137_TableS3.xlsx-AD16_EX527_Up_genes_GO_BP-Unnamed_144
Genes (14): ADAMTS7 ALDOC ARRDC3 ATMIN C3 CACHD1 CHD3 EIF4EBP2 IL17RA IPO7 KCNMA1 KIFC3 TBC1D1 TRAK2

Column: JCB_202111137_TableS3.xlsx-AD16_EX527_Up_genes_GO_BP-Unnamed_145
Genes (13): CACNB3 CCN5 GNS INSIG1 ITPRIP MCTP1 MGAT5 SLC16A9 SPG11 STK4 SZT2 TBC1D16 ZNF106

Column: JCB_202111137_TableS3.xlsx-AD16_EX527_Up_genes_GO_BP-Unnamed_146
Genes (13): BRINP1 CCNI IL16 LRP5 MINAR1 MT-ND4 PCDHGA10 PDXK PTPN3 SLCO3A1 TBC1D9B USO1 WDR1

Column: JCB_202111137_TableS3.xlsx-AD16_EX527_Up_genes_GO_BP-Unnamed_147
Genes (13): BRI3 CCNG1 CLDN23 DENND4C DNAJC3 GLRB ITPR1 KCNJ2 LRRFIP1 MECP2 SLC16A13 SLC3A2 TRAPPC9

Column: JCB_202111137_TableS3.xlsx-AD16_EX527_Up_genes_GO_BP-Unnamed_148
Genes (13): AGAP3 CBFA2T2 CLDN12 CYSTM1 DMPK JUND MAPKBP1 NIBAN1 PCM1 RGP1 SLC16A6 SLC7A8 WWP2

Column: JCB_202111137_TableS3.xlsx-AD16_EX527_Up_genes_GO_BP-Unnamed_149
Genes (13): CNNM3 CTDSPL CYP26B1 DCX EXOC7 HMGN1 KCNJ15 PTGER2 SLC16A3 SLC44A2 SNED1 UBE4B UNC119

Column: JCB_202111137_TableS3.xlsx-AD16_EX527_Up_genes_GO_BP-Unnamed_150
Genes (13): ATP9A CANT1 EPDR1 ESRRA FARP1 HABP4 HLCS HMBOX1 NAGLU SLC7A5 SUN2 TNK2 TPCN1

Column: JCB_202111137_TableS3.xlsx-AD16_EX527_Up_genes_GO_BP-Unnamed_151
Genes (13): APOOL ARFGEF2 CA12 CAMKK2 ETV5 FBLN7 GNG2 MT-ND6 MYO18A PLEKHO1 PPIF RIN2 THADA

Column: JCB_202111137_TableS3.xlsx-AD16_EX527_Up_genes_GO_BP-Unnamed_152
Genes (13): A2M AGAP1 BRPF3 CDC25B CYB5R5 DOCK2 FBXO32 LRATD1 MT-ND5 NAV2 RCAN2 RRAD SVEP1

Column: JCB_202111137_TableS3.xlsx-AD16_EX527_Up_genes_GO_BP-Unnamed_153
Genes (13): ACSL3 AGFG2 CAP1 CYGB GCN1 KLF11 MAN2A1 POLG PPFIBP1 PRELID2 SCN9A SCRN1 TP53BP2

Column: JCB_202111137_TableS3.xlsx-AD16_EX527_Up_genes_GO_BP-Unnamed_154
Genes (12): AHNAK CDC42SE2 FMNL3 GPRC5C GRAMD1A LHFPL2 LPCAT1 PDXDC1 PITPNC1 PPP1R3G SPEN THRA

Column: JCB_202111137_TableS3.xlsx-AD16_EX527_Up_genes_GO_BP-Unnamed_155
Genes (10): ADGRA2 BHLHE40 ENDOD1 KCNK15 MACROH2A1 NR0B1 PHACTR2 PPM1H RERE TRAF5

Column: JCB_202111137_TableS3.xlsx-AD16_EX527_Up_genes_GO_BP-Unnamed_156
Genes (9): IL1R1 INSIG1 MATN2 MMP17 NPC1 RBPMS SLC25A12 TOR4A TRIM22

Column: JCB_202111137_TableS3.xlsx-AD16_EX527_Up_genes_GO_BP-Unnamed_157
Genes (7): ADAMTS1 ARHGAP22 CERS2 IPO7 MTSS2 SLC25A23 TBC1D5

Column: JCB_202111137_TableS3.xlsx-AD16_EX527_Up_genes_GO_BP-Unnamed_158
Genes (7): ANKS1A ARHGAP24 DKK3 ITPRIP LDLRAP1 OSGIN1 WDR81

Column: JCB_202111137_TableS3.xlsx-AD16_EX527_Up_genes_GO_BP-Unnamed_159
Genes (6): CCNI DENND1A NANOS1 PDPR RAB23 TGFBRAP1

Column: JCB_202111137_TableS3.xlsx-AD16_EX527_Up_genes_GO_BP-Unnamed_160
Genes (6): CCNG1 KIF16B MBOAT7 MYO1D MYO9B SEC16A

Column: JCB_202111137_TableS3.xlsx-AD16_EX527_Up_genes_GO_BP-Unnamed_161
Genes (6): APCDD1 ARHGEF12 CLTCL1 LTBP1 NIBAN1 NUP50

Column: JCB_202111137_TableS3.xlsx-AD16_EX527_Up_genes_GO_BP-Unnamed_162
Genes (6): CTDSPL NFIB NPEPPS SACK1G SIPA1L2 SMG6

Column: JCB_202111137_TableS3.xlsx-AD16_EX527_Up_genes_GO_BP-Unnamed_163
Genes (6): ADAMTS7 ARHGAP20 KIF5C MEF2A PPP1R3B REEP2

Column: JCB_202111137_TableS3.xlsx-AD16_EX527_Up_genes_GO_BP-Unnamed_164
Genes (6): ANKRD13A LIMK1 PIP4K2A PPP1R37 TUB ZSWIM8

Column: JCB_202111137_TableS3.xlsx-AD16_EX527_Up_genes_GO_BP-Unnamed_165
Genes (6): ALOX15B ARHGEF28 DCLK2 GAS1 PPP2R3B SREBF2

Column: JCB_202111137_TableS3.xlsx-AD16_EX527_Up_genes_GO_BP-Unnamed_166
Genes (6): FKBP15 IL17RA MAST2 MT-CYB NACC2 SLC35F6

Column: JCB_202111137_TableS3.xlsx-AD16_EX527_Up_genes_GO_BP-Unnamed_167
Genes (5): MARF1 MAST3 MBD2 MCTP1 OPTN

Column: JCB_202111137_TableS4.xlsx-Lists_of_DE_genes-Unnamed_0
Caption: NT adipocytes, at terminal differentiation (Fig. 5, E and F; Fig. S3 C; and **Table S4**)  lists DE genes in from FK866-treated cells at terminal differentiation (day 16) and their functional analyses  Click here for additional data file
Genes (342): ABCC3 ABHD8 ABTB3 ACSL3 ADCY7 ADGRE5 ADH1B ADORA1 AGFG2 AKR1B1 AKR1C1 AKR1C2 AKR1C3 AKT1 AMPD2 ANKH ANKRD44 ANKRD9 ANKS1B AREG ARG2 ARHGAP24 ARHGEF3 ARRDC2 ARRDC3 ATP1A1 ATP2B1 BCL2L1 BDKRB2 BHLHE40 BRINP1 BTN2A2 C11orf96 C2CD2 C3orf70 CA11 CADPS2 CAPN5 CARHSP1 CCL2 CCN2 CCNI CD44 CDKN2B CELSR2 CEMIP CHI3L1 CHLSN CHPF2 CHST2 CHST7 CIT CLCA2 CLDN11 CLGN CLIP2 CNTN3 CNTNAP4 COL14A1 CPT1A CPT1C CSDC2 CSRNP1 CSRP1 CYP26B1 DDR2 DHCR7 DIRAS1 DKK3 DLC1 DOCK9 DPP4 DUSP1 DUSP15 DUSP4 EGFL7 EGR1 EMCN EMP1 ENG EPHA2 ERGIC1 ERRFI1 ESRRA ETV1 ETV5 FADS1 FADS2 FAM114A1 FAM180A FAM20A FAM20C FAM241A FASN FBXL14 FGD4 FHL2 FKBP4 FOSL1 FOXC1 FPR1 FZD1 FZD7 GALNT15 GEM GIT1 GNA14 GNAO1 GOLGA3 GPCPD1 GPR157 GRAMD1A GRAMD2B H6PD HAS1 HELZ2 HES1 HIF1A HMGA1 HMGN1 HS3ST3B1 HSPA2 HSPA8 INF2 INHBA IRAK2 ISYNA1 ITGA10 ITGA2 ITGA3 ITPRIP JADE2 KCNE4 KCNJ15 KCNJ2 KCNK15 KCNK3 KIF13B KIFC3 KRT15 KRT5 LAMA1 LAMA3 LAMB3 LARP6 LDHA LDLR LDLRAD3 LENG9 LHFPL2 LPAR1 LPCAT1 LRIG1 LRP8 LRRC32 LRRC8A MAFF MAGED2 MALT1 MAP3K5 MAPKAPK2 ME1 MEDAG MGAT5 MIDN MILR1 MRGPRF MT2A MTSS1 MTUS1 NADK2 NAMPT NCKIPSD NEDD4 NEDD9 NIBAN2 NID2 NINJ1 NKD2 NOTCH3 NOTUM NPAS2 NR1D1 NR2F1 NR4A2 NT5E NTN1 NTNG2 NTRK2 NUAK1 OAS3 ODC1 OGDH OGFRL1 OLFML2A OSGIN2 OSTM1 PARVB PDE4B PDE4D PDE7B PDLIM3 PFKFB3 PGF PHC2 PHKA1 PHLDA1 PIM3 PITPNC1 PITPNM1 PITX1 PKIG PKM PKN1 PLA2R1 PLCD1 PLPPR2 PMAIP1 PPDPF PPFIBP1 PPL PPM1L PPP1CC PREX1 PRR7 PRRT3 PRSS35 PSAT1 PTGER2 PTGER4 PTGIR PTPRE PTPRN PTPRU PYGB RAB3IL1 RANBP3L RASD1 RASSF5 RASSF8 REEP2 RFX8 RGL1 RIN2 RIPOR2 RND3 RNF145 RNF24 SBF1 SCG2 SCN9A SDC4 SDSL SEL1L3 SERPINE1 SERPINE2 SERTAD4 SGK1 SH2B3 SH3PXD2B SHISAL1 SHROOM2 SIPA1 SIRPA SLC14A1 SLC16A3 SLC16A6 SLC16A9 SLC1A3 SLC25A12 SLC25A4 SLC2A3 SLC31A1 SLC38A5 SLC3A2 SLC43A2 SLC44A2 SLC4A2 SLC5A3 SLC6A15 SLC6A6 SLC6A9 SLC7A1 SLC7A14 SLC9A7 SLCO3A1 SMIM3 SNED1 SOCS2 SPHK1 SPON1 SPRY1 SPRY2 SPRY4 SQLE SREBF1 SREBF2 SRGN SRPX2 SSTR2 ST3GAL5 ST8SIA1 STARD10 STARD8 STC1 STEAP4 STK17A STN1 STXBP6 SYNJ2 SYTL4 TBC1D8 TBX2 TBX3 TCIRG1 TENM4 TFPI THEM6 TIMP3 TIPE3 TLE2 TMEM120A TMEM120B TMEM63A TNFAIP2 TNFRSF11B TPCN1 TRIB2 TRIM8 TRPM4 TSC22D4 TSPAN6 TUBA1C UAP1 UBL3 UNC5B VAV3 WDR1 WNT5A XPO1 ZNRF1 ZSWIM4

Column: JCB_202111137_TableS4.xlsx-Lists_of_DE_genes-Unnamed_1
Genes (304): ABAT ABCC2 ABCC9 ABCD2 ABHD4 ABI3BP ABLIM1 ACVR1C ADAMTS2 ADIPOQ AEBP1 AFAP1L1 AK5 AKAP12 AKNA ALPL AMOT ANGPT1 ANGPT2 ANGPTL1 ANGPTL5 ANK3 ANXA2 APBB1IP APCDD1 APOB ARHGAP28 ARHGEF4 ARL14EP ARL4C ARLN ASPN ATP1A2 B3GALT1 BAALC BAG3 BASP1 BTG1 C11orf87 CCNA2 CD248 CD36 CDKN2C CEBPA CFHR1 CHI3L2 CHRDL1 CILP CILP2 CKB CLEC3B CMTM3 CNTNAP2 COL11A1 COL16A1 COL1A1 COL1A2 COL3A1 COL5A1 COL5A2 COL5A3 CORIN CPM CRISPLD2 CSRP2 CTHRC1 CYB561A3 CYBRD1 CYP1B1 DAB2IP DCLK1 DCN DDIT4L DEPTOR DGCR6 DGKI DHRS3 DIAPH3 DKK1 DPEP1 DPYSL3 DTNA DUSP10 ECM2 EFEMP2 ELN ENPEP EPB41L4B EVI2A EYA2 EZH1 FABP5 FAIM FAM3C FBLN2 FBN1 FER1L6 FGFR2 FGGY FRAS1 FRMD3 FSTL1 GALNT16 GASK1B GLI2 GPD1 GPRASP1 GREM1 GSTA4 GUCY1B1 GYG2 H1-2 H2BC21 H4C8 HAPLN1 HAS2 HCAR1 HMCES HMCN1 HMOX1 HNMT HP HPR HS6ST1 HTR2A HTRA3 IGF1 IGFBP5 IL17D INSC ISLR ITGA7 ITGA9 JAKMIP2 JUN KCNB1 KCND3 KLB KLF2 KREMEN1 LEP LEPR LGI4 LIMS2 LMO3 LMOD1 LOXL3 LPAR6 LPL LRIG3 LRRC2 LRRC4 LRRC8B LRRN3 LSAMP LUM MACROH2A2 MAF MAMDC2 MAP1LC3A MARCKS MASP1 MB21D2 MBNL2 MCAM MDFI MEST MFAP5 MID1 MMP7 MN1 MOXD1 MRAP2 MT-ND2 MT-ND3 MT1F MTURN MXRA8 NABP1 NDNF NEXN NGFR NLGN4X NPR1 NPR3 NPTXR NRCAM NUDT11 OLFML1 OLFML2B OLFML3 OMD OXCT1 P2RX6 P4HA3 PALMD PARD3B PCK1 PDCD4 PDE1C PDE3A PENK PGRMC2 PHLDB1 PIK3IP1 PISD PITX2 PLAAT5 PLAU PLCL2 PLEKHF1 PLEKHF2 PODN POSTN PPP1R14A PRG4 PRKAG2 PRKD1 PRODH PROSER2 PRSS23 PTGIS PTK2B PTN PXK PXN QPCT RAB7B RAMP1 RAP2A RASL11B RASSF2 RBM43 RCAN2 RDH10 REPS2 RFTN1 RGS18 RGS20 RHCE RHOQ RHOU RIPOR3 ROR2 ROS1 RSPO1 RSPO2 SCD5 SCIN SCN3A SCN7A SCRG1 SCUBE1 SEMA3G SEMA6A SESN1 SETMAR SH3D19 SIX1 SLC1A7 SLC7A10 SLC7A8 SMIM43 SMOC1 SMOC2 SMPDL3A SNAI2 SPARC SPARCL1 SPON2 SSPN ST6GALNAC5 STC2 STOM STON2 SULF2 SUSD5 TEK THBS3 THEM4 THY1 TIMP4 TLE4 TM4SF20 TMEM119 TMEM138 TMEM150C TMEM64 TMT1B TNC TRABD2B TSPAN18 TSPAN8 TXNIP TXNL4B USP54 VCAM1 VEGFD VIT VWCE XG ZNF438 ZNF469 ZNF703

Column: JCB_202111137_TableS4.xlsx-Lists_of_DE_genes-Unnamed_3
Genes (122): ABCA2 ABHD15 ACACA ACACB ACLY ACO1 ACSL1 ACSL5 ACSS2 ACVR1C ADAMTS9 ADGRB2 ADGRG2 ADIPOQ ADRA2A AGPAT2 AKAP12 ALDH1L1 ANGPT4 ANKRD9 AOC2 AOC3 APOL2 APOL4 ASPNAT ATP1A2 C2CD2 CCDC69 CD36 CEBPA CHP1 CLMN CLSTN2 CLUH CNTFR COL4A1 COL4A2 CSPG4 DGAT1 DGAT2 DHCR7 EEF2 EIF4EBP2 ENDOG ESYT1 FASN FITM2 FZD4 GCN1 GLDN GPAM GPBAR1 GPD1 GPR88 GPT2 GYG2 HADH HSPG2 ID4 IGF1 INTS1 ITGA7 ITIH5 KANK1 KCNB1 KCNK3 LETM1 LGALS12 LIPE LPL LRP3 MAOA MAP1A MCAM MEGF8 MKNK2 MT-CYB MT-ND5 MTARC1 MYH9 NFASC NR1H3 PC PIEZO1 PKD1 PLAAT3 PLAAT5 PLIN1 PLIN4 PLXNA4 PLXND1 PRKAR2B PTPRF RASL10B RETSAT RREB1 RXRA SCAP SCD SEMA3G SIDT2 SIK2 SLC19A3 SLC1A4 SLC29A4 SLC2A4 SLC7A10 SPTBN1 SRCIN1 STAT5A SYN2 SYNM SYNPO TIMP4 TLN2 TM7SF2 TNS1 VARS1 VCAM1 VKORC1L1 VSIG10 ZBED3

Column: JCB_202111137_TableS4.xlsx-Lists_of_DE_genes-Unnamed_4
Genes (43): ABI3BP AKTIP APOD ATP6AP2 C1GALT1 CCL2 CCN4 CCPG1 CLU CMTM6 COMP COPS8 CRLF1 CTHRC1 CTSK DCN DKK1 DKK3 ECM1 ETV1 FAM3C FBXL3 GDF5 GOLT1B HIGD1A IGFBP6 LSP1 MASP1 MFAP4 MGP MT2A OMD PCOLCE S100A6 SERPINE1 SERPINE2 TANK TFPI2 TIMP1 TNFAIP6 TWSG1 WASF1 WIPF1

Column: JCB_202111137_TableS4.xlsx-AD16_FK866_Up_genes_GO_BP-Unnamed_22
Genes (5): ABCA2 ACACB CEBPA DGAT1 FASN

Column: JCB_202111137_TableS4.xlsx-AD16_FK866_Up_genes_GO_BP-Unnamed_29
Genes (5): ABCA2 DGAT1 IGF1 MAOA MT-ND5

Column: JCB_202111137_TableS4.xlsx-AD16_FK866_Up_genes_GO_BP-Unnamed_30
Genes (6): ACVR1C AOC2 CSPG4 RETSAT RXRA STAT5A

Column: JCB_202111137_TableS4.xlsx-AD16_FK866_Down_genes_GO_BP-Unnamed_12
Genes (5): CLU COMP DKK1 GDF5 SERPINE2

Column: JCB_202111137_TableS4.xlsx-AD16_FK866_Down_genes_GO_BP-Unnamed_13
Genes (5): APOD CCN4 CLU MGP SERPINE2

Column: JCB_202111137_TableS4.xlsx-AD16_FK866_Down_genes_GO_BP-Unnamed_14
Genes (6): CCL2 CLU CTSK DKK1 GDF5 TIMP1

Column: JCB_202111137_TableS4.xlsx-AD16_FK866_Down_genes_GO_BP-Unnamed_15
Genes (7): APOD COPS8 CRLF1 DKK1 MGP SERPINE2 TIMP1

Column: JCB_202111137_TableS4.xlsx-AD16_FK866_Down_genes_GO_BP-Unnamed_16
Genes (5): CLU IGFBP6 MGP OMD SERPINE1

Column: JCB_202111137_TableS4.xlsx-AD16_FK866_Down_genes_GO_BP-Unnamed_17
Genes (6): APOD CCL2 DCN OMD SERPINE1 TANK

Column: JCB_202111137_TableS4.xlsx-AD16_FK866_Down_genes_GO_BP-Unnamed_18
Genes (6): ATP6AP2 CTSK IGFBP6 SERPINE1 TANK TNFAIP6

Column: JCB_202111137_TableS4.xlsx-AD16_FK866_Down_genes_GO_BP-Unnamed_19
Genes (5): C1GALT1 CCL2 DCN MASP1 TANK

Column: JCB_202111137_TableS4.xlsx-AD16_FK866_Down_genes_GO_BP-Unnamed_20
Genes (5): DCN HIGD1A MT2A TFPI2 TIMP1

Column: JCB_202111137_TableS4.xlsx-AD16_FK866_Down_genes_GO_BP-Unnamed_21
Genes (5): COPS8 DKK3 HIGD1A LSP1 PCOLCE

Column: JCB_202111137_TableS2.xlsx-Lists_of_DE_genes-DE_genes_specifically_in_NAD_treated_cells
Caption: consistently upregulated, while 407 were always silenced by the treatment (Fig. 3 B and **Table S2**)  lists DE genes from NAD+-treated cells genes and their functional analyses  Click here for additional data file
Genes (658): A2M ABCC10 ABCC5 ABHD6 ACADS ACAN ACTA2 ACTB ACTG1 ADAMTS1 ADAMTS7 ADAMTSL4 ADD1 ADGRA2 ADM AFF2 AHNAK AK5 AKAP12 ALCAM ALDH1A3 ALDH1L1 ALDH3B1 ALDH7A1 ALG1 ALG3 ALKBH7 ALPK2 AMOT AMOTL2 ANGPT1 ANGPTL1 ANGPTL4 ANK2 ANKRD52 ANXA6 APCDD1 ARHGAP23 ARHGAP28 ARHGEF10L ARL6IP5 ARPIN ARRDC4 ARSI ASAP3 ASPN ATP10A ATP13A1 ATP1B3 ATP6V0A2 ATP6V0B B3GALT1 B3GNT2 BAALC BCL3 BPGM BTBD3 BTN2A1 C1QTNF1 C1S C1orf198 C1orf54 C2CD2L C6orf132 C9orf72 CACNA1C CACNA1G CACNB2 CALD1 CAMK1D CAMLG CAPN1 CAT CAV1 CAVIN1 CAVIN3 CBX4 CCDC80 CCNE1 CD248 CD36 CD46 CD82 CDC42EP1 CDC42EP5 CDK5R1 CDK6 CDKN1C CDKN2B CEBPG CELSR1 CEMIP CFD CFHR1 CFL2 CHAC1 CHL1 CHORDC1 CHST15 CHST7 CLCA2 CLIP3 CMTM3 CMTM4 CNN1 CNN2 CNNM4 CNRIP1 CNTNAP1 CNTNAP2 COL11A1 COL12A1 COL16A1 COL18A1 COL1A2 COL21A1 COL3A1 COL5A2 COL6A3 COL7A1 COL8A1 COPZ2 CORO1C CORO2B COX11 CPD CPEB4 CPED1 CPNE7 CPQ CRABP2 CRIM1 CRIP2 CRYAB CSGALNACT2 CSPG4 CSRNP2 CSRP1 CTDSP1 CUEDC1 CYP26B1 CYTH3 DAB2IP DALRD3 DBP DCBLD1 DCLK1 DCTN2 DDAH2 DDIT4 DHCR7 DHRS3 DHX15 DHX34 DLG2 DMD DNAJA1 DNAJB9 DOCK10 DOK1 DPYSL3 DSEL DSTN DUSP6 DYNC1I2 ECM2 EDF1 EEF2K EFEMP1 EFNA5 EHBP1 EIF2D EIF3D EIF3F EIF3G ELN EMB ENAH EPDR1 EPHA3 ERN1 ERO1B ESD ETNK1 EVL EXOC4 FAM110A FAM131B FAM149A FAM222A FAM43A FAM43B FAT4 FAU FBL FBLN2 FBLN5 FBLN7 FBN1 FBN2 FBXO42 FEZ2 FGF7 FGFR2 FKBP5 FLNA FLNB FLVCR1 FNDC4 FPR1 FRMD4A FRZB FSTL3 G6PC3 GAPDH GASK1B GBP1 GBP2 GFRA1 GGH GHR GLRX GLUL GLYATL2 GNB4 GPD1L GPHRA GPM6B GPR155 GPR161 GPR180 GPRIN1 GPX3 GRIA1 GSN HACD1 HACD4 HAS1 HAS2 HDAC5 HDAC7 HECW2 HGF HHAT HLTF HMCN1 HNRNPUL1 HR HS3ST2 HSP90B1 HSPA13 HSPA5 HSPB1 HSPB6 HSPB7 HSPG2 HYAL2 HYOU1 IDH2 IFI27L1 IFT52 IGBP1 IGF2BP2 IGFBP3 IGFBP4 IKBIP IL11RA IL17D IL7 INHBB IRAG1 ISLR ISM1 ISYNA1 ITGA2 ITGA8 ITGA9 ITGB3 ITPRIP JADE1 JAM2 JDP2 JPH2 JUN JUNB KANK2 KCND3 KCNK2 KCNK6 KCNMA1 KCTD10 KIAA1614 KIF7 KLF15 KLF16 KLF6 KYNU LAMA2 LASP1 LBH LBP LDB2 LGALS1 LIMS2 LMAN2L LMCD1 LMNA LMO3 LMOD1 LOX LOXL1 LOXL2 LOXL3 LPCAT2 LPL LRFN4 LRFN5 LRIG3 LRMDA LRP4 LRRC2 LRRN3 LRRN4CL LSAMP LTBP2 MACROD1 MACROD2 MAGEF1 MAGEH1 MAGI2 MANF MAP1LC3A MAP2K2 MAP2K6 MAP4 MARCKS MASP1 MBD6 MBOAT7 MCM5 MDGA1 MECOM MET METRNL MFAP5 MGLL MICA MMS19 MN1 MOGS MOXD1 MRGPRF MRO MSRB3 MTURN MUC1 MXRA8 MYADM MYL5 MYL6 MYL9 MYLK MYO10 MYO1C MYO1D MYOF NAALADL2 NANOS1 NAV3 NCALD NDNF NDST1 NES NEXN NFASC NFATC4 NFIA NID1 NIPA1 NKX3-1 NPC1 NPTXR NRCAM NTM NTNG1 NTNG2 NUDT1 NXPH3 NYNRIN OLAH ORC4 OSBP2 P3H4 PABPC4 PACC1 PALLD PALM PARD3B PARVA PBX1 PC PCBP4 PCSK1 PCSK5 PDE1C PDE3A PDE5A PDE7B PDIA4 PDLIM2 PDLIM7 PEAR1 PECAM1 PFDN5 PGAP3 PGM5 PHC2 PHF19 PHKB PHLDB2 PIK3R1 PIM2 PITPNC1 PLAC9 PLCD1 PLCD3 PLD2 PLEKHF1 PLEKHG2 PLEKHH2 PLPPR2 PLXND1 PMM1 PNMA8B PODN POLR1B POU6F1 PPM1E PPM1M PPP1R14A PPP1R3G PRAG1 PRKD1 PRKG1 PROS1 PRRX1 PRUNE2 PSD PSMG2 PTK2B PTPN21 PTPRN QSOX1 QSOX2 RAB30 RALGAPA2 RAP2A RASL10B RASSF9 RBFOX2 RBM3 RCAN2 RECK RELT RFLNA RFTN1 RGS2 RHBDD2 RHBDF1 RIMS4 RNF149 ROR1 RPA1 RPL10 RPL11 RPL24 RPL27A RPL3 RPL34 RPL35 RPL35A RPL37A RPL41 RPL8 RPL9 RPS14 RPS18 RPS27A RPS7 RRAS RRM2B RTL6 RTN4RL1 RWDD1 S100A10 SAMD9L SAMHD1 SARAF SBNO2 SC5D SCAND3 SCARA3 SCD5 SCIN SCN3A SCRN2 SCUBE1 SCUBE3 SEC11C SECISBP2 SEMA3E SERPINB9 SESN3 SETBP1 SFRP1 SFRP4 SGCD SH2B3 SH3BP5 SH3D19 SH3RF2 SLC16A1 SLC1A7 SLC20A1 SLC22A17 SLC22A5 SLC25A37 SLC2A3 SLC2A4RG SLC39A10 SLC39A14 SLC3A2 SLC43A3 SLC44A2 SLC50A1 SLC52A2 SLC66A1 SLC7A5 SLIT3 SMARCA2 SMARCD2 SMYD2 SNTA1 SNX21 SORBS3 SORCS2 SPARCL1 SPC24 SPECC1 SPON2 SPTBN4 SRGN SRPK1 SRPRB SSH2 SSH3 SSPN STARD8 STAT5A STAT6 STIP1 STON1 SUGP2 SUSD1 SVEP1 SYNC SYNE2 SYNGR2 SYNJ2 SYNPO2 TAGLN TAP2 TBC1D22A TBC1D4 TCEAL4 TCF7L1 TEF TENM2 TENT5B TF TFPI TFPI2 TGFB1I1 TGFBR3 THBS1 THNSL1 TIAM2 TIMP4 TLCD2 TMEM100 TMEM132A TMEM150C TMEM170A TMEM255B TMEM41B TMEM43 TMEM47 TMEM64 TMEM70 TMEM8B TMT1A TNC TNFAIP6 TNFRSF10B TNFRSF11B TNIP1 TNS1 TNXB TOP1 TOX TP53I11 TPM1 TPM2 TPM4 TRARG1 TRIB2 TRIM13 TSHZ2 TSPAN13 TSPAN14 TSPAN18 TTC19 TTC28 TUBA1A TVP23B TXNIP UBXN2B UNC5B URM1 USE1 VCAN VCL VEGFA VEGFC VGLL3 VIM VIT VSIR WARS2 WASF2 WNT5A WWOX ZBTB11 ZBTB38 ZBTB47 ZDBF2 ZDHHC2 ZEB1 ZFAND4 ZFHX4 ZFYVE27 ZNF274 ZNF395 ZNF550 ZNF618 ZNF697 ZNF704 ZYX

Column: JCB_202111137_TableS2.xlsx-Lists_of_DE_genes-Unnamed_1
Genes (156): ABCC10 ABCC5 ABHD6 ALG1 ALG3 ANGPTL4 ANKRD52 ARRDC4 ATP13A1 ATP1B3 ATP6V0A2 ATP6V0B B3GNT2 BCL3 BTBD3 BTN2A1 C2CD2L C9orf72 CBX4 CCNE1 CD46 CDK5R1 CEBPG CHAC1 CHORDC1 CHST15 CHST7 CLCA2 CNNM4 CPD CPEB4 CSGALNACT2 CSRNP2 DCBLD1 DDIT4 DHCR7 DHX15 DHX34 DNAJA1 DNAJB9 DUSP6 ERN1 ERO1B ETNK1 FAM222A FAM43B FLVCR1 FNDC4 FPR1 G6PC3 GGH GLRX GPR155 GPR180 GPRIN1 HAS1 HHAT HLTF HSP90B1 HSPA13 HSPA5 HYAL2 HYOU1 IGFBP4 IKBIP ISYNA1 ITGA2 ITPRIP KYNU LBP LMAN2L MAGEF1 MAGEH1 MANF MBD6 MBOAT7 MICA MOGS NIPA1 NKX3-1 OLAH ORC4 P3H4 PACC1 PCSK1 PDIA4 PECAM1 PHC2 PIM2 PITPNC1 PLEKHH2 PLPPR2 POLR1B PPM1E PSD PTPRN QSOX2 RALGAPA2 RELT RGS2 RHBDD2 RNF149 RRM2B RTL6 SARAF SC5D SCAND3 SEC11C SECISBP2 SERPINB9 SH2B3 SLC16A1 SLC22A17 SLC22A5 SLC25A37 SLC39A14 SLC50A1 SLC52A2 SLC66A1 SRGN SRPK1 SRPRB STARD8 STIP1 SUGP2 SYNGR2 TAP2 TBC1D4 TFPI TFPI2 THNSL1 TMEM132A TMEM170A TMEM255B TMEM41B TMEM70 TNFAIP6 TNFRSF10B TOP1 TRIM13 TSPAN13 TTC19 TVP23B TXNIP UBXN2B UNC5B VEGFA WNT5A ZBTB11 ZBTB38 ZDBF2 ZFAND4 ZFYVE27 ZNF274 ZNF550 ZNF697

Column: JCB_202111137_TableS2.xlsx-Lists_of_DE_genes-Unnamed_2
Genes (406): A2M ACAN ACTA2 ACTB ACTG1 ADAMTS1 ADAMTS7 ADAMTSL4 ADD1 ADGRA2 ADM AFF2 AHNAK AK5 AKAP12 ALCAM ALDH1A3 ALDH3B1 ALDH7A1 ALKBH7 ALPK2 AMOT AMOTL2 ANGPTL1 ANK2 ANXA6 ARHGAP23 ARHGAP28 ARHGEF10L ARL6IP5 ARPIN ASAP3 ASPN ATP10A BAALC BPGM C1S C1orf198 C1orf54 C6orf132 CACNA1C CALD1 CAMK1D CAMLG CAPN1 CAV1 CAVIN1 CAVIN3 CCDC80 CD248 CDC42EP1 CDC42EP5 CDK6 CDKN1C CFHR1 CFL2 CLIP3 CMTM3 CMTM4 CNN1 CNN2 CNRIP1 CNTNAP1 CNTNAP2 COL11A1 COL12A1 COL16A1 COL1A2 COL21A1 COL3A1 COL5A2 COL6A3 COL7A1 COL8A1 COPZ2 CORO1C CORO2B CPED1 CPNE7 CPQ CRABP2 CRIM1 CRIP2 CRYAB CSPG4 CSRP1 CTDSP1 CUEDC1 CYTH3 DAB2IP DALRD3 DBP DCLK1 DCTN2 DDAH2 DHRS3 DLG2 DMD DOCK10 DOK1 DPYSL3 DSTN DYNC1I2 ECM2 EDF1 EEF2K EFEMP1 EFNA5 EHBP1 EIF2D EIF3D EIF3F EIF3G ELN ENAH EPDR1 EPHA3 ESD EVL EXOC4 FAM110A FAM131B FAM149A FAT4 FAU FBL FBLN2 FBLN5 FBLN7 FBN1 FBN2 FEZ2 FGF7 FGFR2 FLNA FLNB FRMD4A FSTL3 GAPDH GASK1B GBP1 GBP2 GFRA1 GLYATL2 GNB4 GPR161 GRIA1 GSN HACD1 HACD4 HAS2 HDAC5 HDAC7 HECW2 HGF HMCN1 HNRNPUL1 HR HSPB1 HSPB6 HSPB7 HSPG2 IDH2 IFI27L1 IFT52 IGBP1 IGF2BP2 IGFBP3 IL11RA IL17D IL7 IRAG1 ISLR ISM1 ITGA8 ITGA9 JAM2 JDP2 JPH2 JUN KANK2 KCND3 KCNK2 KCNK6 KCNMA1 KCTD10 KIAA1614 KLF6 LASP1 LBH LDB2 LGALS1 LIMS2 LMCD1 LMNA LMOD1 LOX LOXL1 LOXL2 LOXL3 LPCAT2 LRFN4 LRFN5 LRIG3 LRMDA LRRC2 LRRN3 LRRN4CL LSAMP LTBP2 MACROD1 MACROD2 MAGI2 MAP1LC3A MAP2K2 MAP4 MARCKS MASP1 MCM5 MDGA1 MECOM MET METRNL MFAP5 MGLL MMS19 MN1 MOXD1 MRGPRF MSRB3 MTURN MUC1 MXRA8 MYADM MYL5 MYL6 MYL9 MYLK MYO10 MYO1C MYO1D MYOF NAALADL2 NAV3 NCALD NDNF NDST1 NES NEXN NFASC NFATC4 NTM NTNG1 NTNG2 NUDT1 NXPH3 NYNRIN PABPC4 PALLD PALM PARD3B PARVA PBX1 PCBP4 PDE1C PDE3A PDE5A PDLIM2 PDLIM7 PEAR1 PFDN5 PGAP3 PGM5 PHF19 PHKB PHLDB2 PLAC9 PLCD1 PLCD3 PLD2 PLEKHF1 PLEKHG2 PMM1 PNMA8B PODN POU6F1 PPM1M PPP1R14A PPP1R3G PRKD1 PRKG1 PROS1 PRRX1 PRUNE2 PSMG2 PTPN21 RAB30 RASSF9 RBFOX2 RBM3 RCAN2 RECK RFLNA RFTN1 ROR1 RPA1 RPL10 RPL11 RPL24 RPL27A RPL3 RPL34 RPL35 RPL35A RPL37A RPL41 RPL8 RPL9 RPS14 RPS18 RPS27A RPS7 RRAS RWDD1 S100A10 SAMD9L SCIN SCN3A SCRN2 SCUBE1 SCUBE3 SEMA3E SETBP1 SFRP4 SGCD SH3BP5 SH3RF2 SLC1A7 SLC2A4RG SLC43A3 SLC44A2 SLIT3 SMARCA2 SMYD2 SNTA1 SNX21 SORBS3 SORCS2 SPC24 SPECC1 SPON2 SPTBN4 SSH3 SSPN STAT6 SUSD1 SVEP1 SYNC SYNE2 SYNPO2 TAGLN TBC1D22A TCEAL4 TCF7L1 TEF TENM2 TENT5B TGFB1I1 THBS1 TIAM2 TLCD2 TMEM43 TMEM47 TMEM8B TNC TNFRSF11B TNIP1 TNS1 TNXB TOX TP53I11 TPM1 TPM2 TPM4 TSHZ2 TSPAN18 TTC28 TUBA1A URM1 USE1 VCL VEGFC VGLL3 VIM VIT VSIR WARS2 WASF2 WWOX ZBTB47 ZEB1 ZFHX4 ZNF395 ZNF618 ZNF704 ZYX
